Paper: PMC12355595
Source: Rummagene, which extracts columns of genes from supplementary tables. Genes are given as human symbols even where the study used another organism, and not in the table's order.

Column: mmc1.pdf-1-Unnamed_0
Genes (5): CD28 CD40LG FAS ICOS SLAMF1
